Source: Rummagene, which extracts columns of genes from supplementary tables. Genes are given as human symbols even where the study used another organism, and not in the table's order.

Genes (349): ZNF215, IL5, GAGE2A, PLD5, CHRM2, CPN2, C12orf60, CAVIN4, SLC4A9, PIK3R3, MAGEA12, FTCDNL1, CHST4, RBMX, EDNRB, KCNJ3, FLRT2, GSTA3, GPR148, MYOC, HHIP, GNA14, GRM5, COX4I2, GARIN3, SDR9C7, TMPRSS7, IFNA14, CTSE, SH2D6, TRIM67, MS4A12, MYOT, PDE11A, PBK, LMNTD1, RSPH1, HAO2, OR4D11, PHF24, TMSB15A, OR51E1, FHL5, HOXD10, COL6A6, C4orf17, NRIP3, SFTPA2, MAGEB6B, GABRB2, OR4C5, CPA2, DGKI, HTR2C, TMPRSS12, MLPH, CHCT1, EFCAB6, HTR1B, CTHRC1, ARHGAP40, CLSTN2, LIPG, MAGEA11, SUGCT, CCDC63, PCSK1, SV2C, SMYD1, CYP4X1, MLF1, FAM13C, SCIN, IGSF11, ADRA1B, MRAP2, BRS3, TKTL2, TBATA, RFX8, RHOJ, NOX3, UPK1B, GPR82, FETUB, GALNT15, MMP20, PDGFRL, INSC, LRRC30, GRB7, LINGO4, DUXA, OR5H14, DLX5, STC1, CXCL11, SCGN, KRT26, SPP1, SAXO2, SLC9B1, ASB4, HAS2, CPB2, LIPK, ART4, LRRTM3, RFX4, ODAM, RGS7BP, KCNAB1, POU1F1, ZP4, TEAD1, KITLG, GABRA3, CDCA3, ZNF229, ASB18, IL36B, GAGE10, SLCO1C1, TMEM207, OTX2, C7, GPRC5A, DNAJC27, MAJIN, PDLIM3, CAPZA3, NTS, ANKDD1B, CCIN, GRID1, OR10G7, OR6C2, CLDN34, SYT16, C8orf89, LRRC17, DAOA, CSRP3, DUSP19, OR52B6, UPP2, BDNF, ASB9, RGS4, KIAA2012, TRIM49C, ARL5C, GBP7, GRHL1, GNRHR, LRP2BP, SLC6A5, MATN3, AK4, IL2, HMGCS2, PDCD1LG2, PHYHIP, ZSCAN5B, OR2K2, SLC26A5, PGBD5, PRKAA2, SLC7A2, SLITRK1, SSX3, USP26, ADAM7, TXNDC8, GPR21, SLC2A12, PSG4, ARSH, FABP9, OR10S1, IFNA4, CLVS2, ANOS1, ARHGEF33, FSCB, SERPINB12, CFAP210, CHMP4C, CALCR, ASB14, GPR176, WIPF3, A4GNT, CST2, GOLGA6C, LAD1, TBPL2, IDO2, TMPRSS2, SETSIP, IL13RA2, SULT1C4, NKAIN3, ATP2B2, PRELP, PSG6, GDF9, PCDHB1, TTC23L, ATRNL1, FRMD5, UBE2NL, PNLIPRP3, HSD17B2, CFAP141, TMEM130, ZIM2, ADCYAP1R1, GALNTL5, FHIP1A, DUXB, SDC1, OR10A7, BBOX1, OR10X1, NMBR, MAMDC2, ARNT2, SLCO1A2, KRT4, GPC6, LRTM1, MAB21L1, TMEM253, FRK, ZNF774, OR8B3, RGS5, B3GALT2, GPR63, CFAP206, RSPO3, PAGE3, UGT1A3, MAOA, TMEM196, COL8A1, MAGEA3, FAIM2, KRTAP19-8, OR52E5, TTC29, TREH, MTNR1A, ERVMER34-1, HABP2, INHBE, CIMIP6, TULP2, SELE, CRYGA, NPY2R, UCP1, PIERCE2, HTR3B, SCOC, GKN1, OR51S1, GPR12, NWD1, KANK4, VSTM4, BMP10, MAGEA4, HYKK, BCO1, LHX8, ROR1, IFNA2, SLITRK2, DMC1, SLC6A2, PPM1E, LYG2, SNTG1, KDM4F, ASB11, UGT3A1, HTR1A, PRSS37, ORC6, ASPN, B3GALNT1, SHC4, ACKR4, ULBP1, UGT3A2, SLC13A1, SLC36A2, SLC7A14, KBTBD12, SLC16A2, FCRL4, RORB, FAM221B, CAPN9, IL1RAPL2, GPR156, CALB1, AGTR1, KCNJ1, GOLGA6L7, H2BC1, TRIM63, MRGPRX4, RGS17, GABRR3, DLX1, KIAA1210, MOCOS, GPR83, OR2M4, GASK1A, TMEM59L, DYRK3, TRIM6, BRINP3, IGSF5, TMPRSS11D, SV2B, FZD6, SRPX2, AHSG, LGSN, SERPINB7, IL1RAPL1, BEND6, SELENOP, TMEM45A, UBQLN3, RHCG, STEAP2, NPY5R, OR7A17, GC, OR5F1, SACK1B, PTN, PLA2G4F
Column: 41598_2024_53874_MOESM4_ESM.xlsx-FM1-gene_name

Genes (348): PRELP, BEND6, SERPINB7, IGSF5, TRIM67, SACK1B, MLF1, OR4C5, IL2, SCGN, CPA2, RGS4, SLC36A2, GPR63, GRM5, TTC29, PLD5, H2BC1, CFAP141, DGKI, C4orf17, OR51E1, GPC6, ZNF774, CDCA3, BRINP3, MATN3, RGS17, GARIN3, ROR1, TMEM253, HAO2, OR10S1, GPR156, SLC2A12, MYOC, IL1RAPL1, OR10G7, DUSP19, DAOA, DNAJC27, WIPF3, MMP20, CRYGA, MAGEA11, ASB14, MOCOS, PCDHB1, OR52B6, UPP2, SLITRK2, SNTG1, IGSF11, STEAP2, GKN1, FLRT2, ZNF229, GPR176, ARHGAP40, SSX3, CTSE, SELENOP, GSTA3, HSD17B2, FZD6, ART4, ERVMER34-1, TREH, SMYD1, SAXO2, PLA2G4F, IL5, INHBE, LRRC17, CHMP4C, ADRA1B, ZSCAN5B, UBQLN3, MAOA, FTCDNL1, OR8B3, DUXB, ASB11, CLSTN2, UBE2NL, GNA14, LRRTM3, TRIM49C, BDNF, CAVIN4, LIPK, GASK1A, FRK, PDGFRL, DUXA, PSG6, PPM1E, KANK4, ACKR4, PDLIM3, PCSK1, BMP10, SLC16A2, ASB18, STC1, FCRL4, SLCO1C1, UGT3A2, IL36B, TKTL2, TXNDC8, RORB, GOLGA6C, NOX3, PNLIPRP3, TMPRSS2, SLC26A5, CCIN, COX4I2, NTS, SLITRK1, SETSIP, HHIP, GRID1, COL6A6, PIK3R3, PSG4, ASPN, CHRM2, KCNJ3, SHC4, SFTPA2, CHCT1, OTX2, FSCB, NPY5R, MS4A12, LRP2BP, ASB9, SLCO1A2, TMPRSS12, C8orf89, NRIP3, SYT16, KIAA2012, MAGEA12, POU1F1, COL8A1, IL1RAPL2, TMSB15A, LRTM1, KDM4F, ARNT2, AGTR1, RGS7BP, PIERCE2, SCOC, TBPL2, MAB21L1, PAGE3, A4GNT, B3GALT2, IFNA4, KIAA1210, GDF9, SERPINB12, OR5H14, ZIM2, KBTBD12, FHL5, CAPN9, OR2M4, TMEM59L, ASB4, OR7A17, MAGEA4, HAS2, GPR21, CFAP210, OR4D11, FAM221B, GRHL1, LIPG, RFX8, RFX4, TBATA, FABP9, CYP4X1, EDNRB, OR10X1, GABRB2, LGSN, NKAIN3, PHF24, FETUB, GC, DLX1, HOXD10, TMEM130, MYOT, TMPRSS7, NMBR, PRKAA2, MAGEB6B, SDR9C7, TMEM196, HTR1B, AK4, AHSG, ADAM7, C7, LYG2, OR52E5, UCP1, FAIM2, OR5F1, ANKDD1B, ARL5C, SCIN, GPRC5A, GALNT15, DYRK3, CALB1, LMNTD1, HTR2C, CSRP3, SLC4A9, RSPO3, CFAP206, SLC6A2, ATP2B2, RHCG, ARHGEF33, GAGE2A, RSPH1, GOLGA6L7, HTR1A, TEAD1, TTC23L, ANOS1, GABRA3, ADCYAP1R1, TRIM63, PBK, SH2D6, SELE, GBP7, MTNR1A, GNRHR, KRTAP19-8, CCDC63, ZP4, SRPX2, PHYHIP, ARSH, HABP2, ULBP1, KRT4, GPR83, RHOJ, IFNA2, CLDN34, HMGCS2, GAGE10, KCNAB1, CXCL11, CLVS2, KCNJ1, BCO1, TRIM6, OR6C2, MRAP2, TMEM45A, UGT1A3, MAGEA3, ATRNL1, CALCR, LHX8, DLX5, SULT1C4, HYKK, ODAM, CPB2, FAM13C, IDO2, GPR82, OR10A7, CTHRC1, OR51S1, SPP1, VSTM4, SLC9B1, SLC6A5, MLPH, RGS5, GPR12, MAJIN, OR2K2, HTR3B, ORC6, MAMDC2, GPR148, BBOX1, GALNTL5, SDC1, USP26, CST2, IFNA14, FRMD5, PTN, KRT26, CHST4, CPN2, CAPZA3, GABRR3, BRS3, SLC13A1, PGBD5, NPY2R, UGT3A1, MRGPRX4, TMPRSS11D, PRSS37, ZNF215, TMEM207, C12orf60, UPK1B, SLC7A14, IL13RA2, GRB7, LRRC30, NWD1, SLC7A2, DUSP13B, SV2C, LINGO4, SV2B, B3GALNT1, EFCAB6, FHIP1A, LAD1, SUGCT, DMC1, TULP2, KITLG, INSC, PDCD1LG2, CIMIP6
Column: 41598_2024_53874_MOESM4_ESM.xlsx-FM1-gene_id

Genes (355): DDIT4, LRP1, CD74, BCKDK, CTSS, NFE2, MED13L, ADGRG1, PSAP, S100A12, PILRA, CYBRD1, PSEN1, WLS, LYPD3, SOWAHD, SULT1A1, FCRL2, ALDOA, SMARCD3, CDH12, EDEM2, AQP9, GNA15, ASGR1, H1-3, UBE2D1, TET2, SYNE2, GLCCI1, TNRC6C, CD44, P2RY13, PRR5L, CSF1R, CD33, TLE5, SLC7A7, FCER1G, CD2, CSTA, ATP6V0B, PRSS23, LTA4H, INSR, NIBAN2, SEMA4A, NAGK, PAK1, CD86, VCAN, RTN1, FPR2, PYGL, MAPKAPK3, PLAGL2, CD247, EIF4E2, FPR1, DUSP6, LYZ, FTMT, STX12, QPCT, TBXAS1, HCK, EIF1, SIRPB2, PDCD6IP, BCL6B, NLRC4, MPEG1, GABARAP, STX10, BRD2, ZNF253, KCNE3, PICALM, NLRP12, ZDHHC7, IKZF3, NPC2, ASAH1, AGTRAP, TLR8, LTAP1, CD300LF, RAB3D, RBM26, ARID3A, SGK1, DRAM2, PGD, SLC22A15, PRKCD, CD226, CSF3R, SERINC2, CD36, LYRM7, TGFBI, RBIS, PLBD1, SNCAIP, CYP1B1, FCGR2A, MSRB1, VIM, CPNE2, IL1RN, RBM5, CCR1, NINJ1, DENND5A, GATA3, CASP10, CORO1C, RASSF2, IFNGR2, DUSP1, GAS7, NCF2, COL6A6, HHEX, LGALS9, ETS2, FAM221B, SIRPA, C5AR1, ZNF106, IFNA4, ACAP2, CST3, AP1S2, SLC15A3, HEG1, GAA, BTF3, JUP, SLC25A5, GPX1, RARA, DYSF, MICAL2, ZNF703, RBP7, LYN, SERPINB1, MCM8, LY86, MEFV, JAML, RBMS2, TBX21, BLVRB, LAPTM5, TMEM170B, FGL2, RGS2, RAB31, NUMB, RBM47, SKA2, FCGR1A, BRI3, ATP9A, ATP6V0C, SIRPB1, DPYSL2, AMOT, LTBR, PEA15, ATP6V1B2, CTSZ, ITGAM, HIPK3, USP11, ZEB2, MS4A6A, LRRC1, NOTCH2, CDC42EP1, GRN, CTSE, KCNQ1, SQOR, OAS1, RNPEP, IFI30, RASGRP4, CYBB, ARHGEF10L, STAT4, GAPDH, UBE2R2, MBD5, KDM1B, FTH1, ALDH2, BST1, PTAFR, CD68, RAB5IF, CREG1, DUSP3, CTSW, TIMP2, CTSH, PLB1, TUBA1A, ZNF724, NPAT, HNMT, S100A6, RAB32, GPBAR1, ST6GALNAC2, LGALS3, WARS1, GNLY, YBX3, FBP1, SPNS3, PLAUR, KCTD12, TLR4, FCN1, FTL, OAZ1, TREM1, ALDH3B1, APLP2, ARRB2, ANPEP, ATP6V0D1, FGR, DNAJC27, SLC46A2, TSHZ3, SEC14L1, RNF130, CST7, CLEC10A, ST8SIA6, ETS1, PCBD1, EOMES, S100A9, MAFB, FOS, PTRHD1, NDST1, CHST15, DENND6B, UNC93B1, DLX1, CD81, KLF4, SARAF, VOPP1, OAF, B3GNT8, EPB41L3, ERGIC1, LMO2, VDR, SECTM1, GNS, FRG2B, ERMAP, KRTAP6-3, RXRA, CCR2, CYP2S1, ESD, ADGRE1, ARHGEF11, ITK, PKM, NCOA4, TRIB1, DMBX1, BRINP2, PELI1, RNASE6, PTPRE, BCL6, IRF5, CFAP44, SATB1, GASK1B, NAGA, SLC29A1, NFAM1, TLR2, TNFRSF1B, EIF4EBP1, DUSP5, SPI1, HMOX1, RIN2, UNC119, LRBA, VNN1, GSTP1, CXCL16, ZCCHC14, IL1B, MS4A1, RNASE2, LGALS2, LRRC25, CASP4, GNAI2, COTL1, KLRD1, CRTAP, HJV, NR3C2, PYCARD, EMILIN2, TMEM150B, MNDA, WDFY3, TALDO1, ATP11A, GRK3, LRRK2, SORT1, HRH2, GRINA, CD14, GLIPR1, SULF2, ADGRE3, SRGN, S100A10, MS4A7, C19orf38, FCGRT, GABRR3, KCNJ2, TKT, TYROBP, LPAR1, PADI2, TNN, ZNF385A, ING1, NEK6, PRF1, S1PR3, CAPG, BMP2K, RUSC2
Column: 41598_2024_53874_MOESM4_ESM.xlsx-FM2-Gene_name

Genes (354): IFI30, NAGK, FTMT, MS4A6A, TNN, VCAN, NLRP12, PGD, CYBB, BRI3, IL1B, RTN1, MAFB, SORT1, STX12, FRG2B, DMBX1, RNASE2, CD68, CSF3R, SLC29A1, ARHGEF11, ZCCHC14, ATP9A, GASK1B, QPCT, NLRC4, TGFBI, LGALS3, PRF1, CST7, VOPP1, WDFY3, CD14, KCNE3, CSF1R, DLX1, SRGN, SYNE2, CD36, PEA15, ADGRG1, SARAF, PRR5L, SULT1A1, SATB1, SLC46A2, ERGIC1, SIRPB1, MS4A1, UBE2D1, ERMAP, CST3, PLBD1, FCER1G, TBX21, HIPK3, SEC14L1, SULF2, SERPINB1, ST6GALNAC2, LYRM7, JUP, S1PR3, NINJ1, RARA, CXCL16, PKM, ATP6V1B2, ALDH3B1, AMOT, NPAT, SOWAHD, ZDHHC7, RIN2, TALDO1, FGR, UNC119, KCNJ2, NEK6, OAF, CTSH, PRSS23, CYP2S1, LRBA, DDIT4, GNS, VIM, TBXAS1, P2RY13, CTSE, MCM8, HEG1, HCK, S100A6, TLR2, FGL2, FCGRT, TMEM170B, APLP2, CD300LF, FPR1, PYGL, PYCARD, LMO2, ITGAM, CD86, PADI2, ETS2, ANPEP, SNCAIP, DUSP1, SPNS3, NDST1, PLB1, COTL1, RAB32, LGALS9, YBX3, CDH12, DUSP5, RBMS2, BMP2K, ETS1, FPR2, EMILIN2, LYN, CFAP44, TNRC6C, AGTRAP, LY86, RBM5, PSEN1, ESD, BST1, CD44, ZNF385A, SLC25A5, CTSZ, PTAFR, EIF4EBP1, GPBAR1, KCTD12, GRK3, CTSW, SQOR, PSAP, CHST15, IKZF3, OAZ1, TYROBP, GSTP1, NR3C2, CD74, RASGRP4, BLVRB, BCL6B, S100A10, NPC2, IRF5, EIF1, SEMA4A, ARID3A, NIBAN2, ALDOA, TSHZ3, ATP11A, RBP7, DENND5A, S100A12, BCL6, PTRHD1, FCGR2A, ARRB2, KDM1B, TUBA1A, RGS2, USP11, ZNF106, TIMP2, TLR8, RXRA, PICALM, HJV, NAGA, EOMES, SKA2, C19orf38, CCR2, CLEC10A, MICAL2, PCBD1, BRINP2, SPI1, PELI1, SGK1, SECTM1, CORO1C, GRINA, ITK, VNN1, ADGRE1, TNFRSF1B, PDCD6IP, ZNF724, IFNA4, JAML, HNMT, EIF4E2, EDEM2, LRRC25, ATP6V0D1, GABARAP, IFNGR2, TRIB1, GAS7, NUMB, MED13L, ASAH1, NCOA4, GAPDH, PILRA, CD226, MEFV, FCN1, LTA4H, FTH1, ATP6V0C, AP1S2, TLR4, ATP6V0B, GATA3, RBIS, CYP1B1, IL1RN, CTSS, WARS1, MPEG1, SIRPB2, GLIPR1, MSRB1, ING1, GPX1, TREM1, GNAI2, TLE5, DNAJC27, RNASE6, SIRPA, PRKCD, CSTA, HRH2, DUSP3, CREG1, KCNQ1, STX10, OAS1, SLC15A3, DYSF, VDR, ARHGEF10L, CD33, TET2, DRAM2, MBD5, DENND6B, FCGR1A, LRP1, PAK1, FTL, GABRR3, RAB3D, CD81, ZNF253, C5AR1, PTPRE, CYBRD1, FCRL2, KLRD1, RASSF2, SLC22A15, ST8SIA6, LYZ, H1-3, ADGRE3, RNPEP, GLCCI1, COL6A6, LAPTM5, RAB5IF, ALDH2, LRRC1, NFE2, CAPG, S100A9, RNF130, SMARCD3, LRRK2, CCR1, BCKDK, ACAP2, CRTAP, CASP4, LGALS2, RBM47, LPAR1, GRN, MS4A7, HMOX1, INSR, RUSC2, CASP10, UNC93B1, UBE2R2, RAB31, PLAGL2, B3GNT8, KRTAP6-3, NFAM1, ASGR1, AQP9, SERINC2, PLAUR, TKT, DPYSL2, SLC7A7, ZEB2, NCF2, KLF4, FAM221B, CD247, CPNE2, RBM26, GAA, CDC42EP1, LTAP1, NOTCH2, MNDA, GNLY, FBP1, WLS, TMEM150B, CD2, LYPD3, EPB41L3, GNA15, LTBR, ZNF703, FOS, HHEX, STAT4, DUSP6, BTF3, MAPKAPK3
Column: 41598_2024_53874_MOESM4_ESM.xlsx-FM2-gene_id

Genes (246): LGALS8, CD300LF, DDX60, RTP4, MTREX, WDR70, BCKDHA, REPS1, GPBP1, ZSWIM6, TAX1BP1, ELMO1, XAF1, UCKL1, BATF2, CASP1, WAPL, DTX3L, UBE2V1, PCF11, DNAJC13, CLIP1, NECAP1, HSPA5, FYTTD1, FCRL4, RAP1B, LCOR, PLAC8, APOOL, XRN1, KIAA0513, TXNIP, NFAT5, PARP2, B4GALT4, LRR1, PIK3C3, ATAD1, UNC50, MAP4K4, ZNF365, FAM124B, CIMAP2, HSP90AA1, CSNK1A1, RBM39, MPZL2, LYST, SWAP70, OR52B6, DENND1B, TDRD3, UPRT, BBX, ARFGEF1, GBP5, CFL1, MEFV, DMTF1, PTPRC, LOC122539214, SLC30A7, UPP1, TAS2R3, C5orf24, STAT4, STAT1, PAN3, KRTAP26-1, TKT, BUB1, HNRNPDL, AP5M1, SRGAP2B, MIGA1, TMEM59L, GBP4, MX2, CYTIP, ZBP1, AKIP1, PAPSS1, GABPA, NSMCE2, ADAM17, CHD1, ZNF239, LAP3, LYRM2, PIK3R1, PRUNE1, MRPS7, VPS13C, C1orf74, SLC9A9, BDNF, AKAP13, FGD2, CDC27, IFI16, ACOT1, SAT1, BTBD9, NUDT7, DCAF7, TNFSF10, C8orf89, PAQR5, CPM, ISG20, LAT2, UEVLD, UIMC1, SAMD9L, TIA1, SNX27, TRAP1, CRYGS, JAZF1, NPRL2, SPRED1, CREBRF, GSPT2, CYP4F12, TBPL2, NIPBL, TIRAP, RAI2, ZDHHC21, MYOF, FSCN3, CASP10, IFT80, DCUN1D5, GBP1, CALU, ZNF569, ACSF2, DNAJB7, OTULIN, WSB1, LIN7A, GOLPH3L, ZNF483, WTAP, VPS29, FAM120A, FRG2B, TRIM22, CCDC152, MAGOHB, CCIN, PRR19, TBX19, ZNF473, GFM1, ATP11B, ACOT13, WASHC4, PTGER4, SERPINB9, IFI44, IQGAP2, RIGI, SRSF4, KDM4C, ADGRE5, PCM1, NUB1, STAT2, RLN2, CFLAR, CCL2, APLP2, CD200R1, ACVR1B, COPZ1, UBA3, HNRNPH3, BIN3, SERPINA11, SNTG2, DLST, PARP9, LSG1, FNBP1, DDX60L, WDFY2, GIMAP4, ART5, PTPN6, DOCK2, LINGO4, EIF2AK2, PREPL, SLC10A7, ATP2B1, ZNF281, SAMHD1, UCK2, AP3B1, FAM76A, SP110, SERBP1, RER1, BCAS3, ZNF778, GOSR1, ARL6IP5, FBXO45, ZNF493, MLKL, MIS18BP1, CCDC82, PTK2B, PRPF40A, CST2, GEMIN8, CD164, NME8, CNP, DNAJA4, ATP5MK, PARP4, TES, TPRKB, HERC5, KHDC4, OR9Q2, CCAR1, DTD2, MTHFD2L, CUL4A, OR5H14, TRIM38, NEMF, PRIM2, SAMD9, SMARCC1, OR51S1, CCNL1, SECISBP2, SENP6, MAGOH, TENT2
Column: 41598_2024_53874_MOESM4_ESM.xlsx-FM3-gene_id

Genes (249): TMEM59L, GBP4, BATF2, IQGAP2, BUB1, CALU, ACVR1B, VPS13C, ELMO1, ARL6IP5, NFAT5, PAN3, MX2, VPS29, ACSF2, FAM124B, UNC50, XRN1, SLC9A9, MAP4K4, SP110, GOLGA8N, TAS2R3, SAMD9L, SLC30A7, AKAP13, GEMIN8, CD200R1, HSPA5, SMARCC1, STAT2, CCL2, PARP4, EIF2AK2, CYTIP, FRG2B, COPZ1, CPM, CFL1, TDRD3, SRGAP2B, FAM76A, PCF11, SERBP1, ZNF493, BIN3, RLN2, FBXO45, WSB1, GBP5, FAM120A, ADGRE5, ATP2B1, CFLAR, SNX27, DLST, TBPL2, TRIM38, NIPBL, WTAP, ZDHHC21, JAZF1, TRAP1, PARP9, FCRL4, LRR1, CYP4F12, C5orf24, TBX19, CLIP1, TNFSF10, TES, GSPT2, MPZL2, NEMF, LINGO4, MLKL, ACOT1, ARFGEF1, SNTG2, HNRNPDL, FGD2, RTP4, KIAA0513, MICA, TPRKB, RBM39, WAPL, MIGA1, CD300LF, XAF1, ZNF473, CDC27, NPRL2, CST2, LIN7A, PRIM2, SAMD9, DTX3L, DNAJC13, ACOT13, NUB1, UPRT, RIGI, IFT80, OR51S1, STAT1, RER1, LGALS8, DNAJA4, PRUNE1, AKIP1, DOCK2, DCUN1D5, MEFV, KDM4C, ZNF281, RAI2, DCAF7, CNP, LYRM2, ZNF483, ISG20, SRSF4, CCNL1, AP3B1, SPRED1, ATP5MK, DTD2, TRIM22, BBX, BCKDHA, NSMCE2, WASHC4, DDX60, SAT1, LYST, LCOR, GFM1, LILRB2, ZNF239, CCIN, MTHFD2L, B4GALT4, SENP6, CCDC152, ZBP1, APLP2, UCKL1, PARP2, SWAP70, TIRAP, UIMC1, GABPA, APOOL, UEVLD, OTULIN, ZNF365, GPBP1, PRPF40A, SERPINA11, TAX1BP1, OR5H14, CHD1, PRR19, CRYGS, UPP1, WDR70, TIA1, WDFY2, SERPINB9, LAP3, CD164, BCAS3, TXNIP, PIK3R1, KRTAP26-1, NME8, PAQR5, ZNF778, GOLPH3L, FSCN3, HNRNPH3, UBA3, CASP1, DMTF1, CIMAP2, ATAD1, MAGOH, FYTTD1, PLAC8, CCAR1, DDX60L, PCM1, MTREX, PAPSS1, DENND1B, MIS18BP1, CSNK1A1, BTBD9, LAT2, OR52B6, MYOF, LSG1, ZSWIM6, PREPL, SLC10A7, BDNF, HSP90AA1, GIMAP4, UBE2V1, ZNF569, CUL4A, IFI16, SECISBP2, TKT, GBP1, ATP11B, KHDC4, PTK2B, TENT2, RAP1B, C8orf89, NUDT7, GOSR1, MRPS7, STAT4, CCDC82, IFI44, PTGER4, AP5M1, REPS1, MAGOHB, UCK2, C1orf74, SAMHD1, PTPN6, PIK3C3, OR9Q2, NECAP1, PTPRC, PDE11A, ART5, ADAM17, CREBRF, CASP10, HERC5, DNAJB7, FNBP1
Column: 41598_2024_53874_MOESM4_ESM.xlsx-FM3-gene

Genes (132): CCDC51, CASP3, KMT5A, ZNF608, RAD51C, SEMA4G, CLK4, KRABD4, ANKRD33B, CEP89, HNRNPA3, ATG9A, PACSIN2, PMM1, TRNAU1AP, RALGPS1, RGS18, AGMAT, BCKDHB, TRIM37, ARLN, NFU1, ZNF43, AMMECR1L, EMC4, CZIB, WEE1, CLPX, ATF7IP2, AP5S1, C20orf96, ZDHHC23, ZC3H8, ZCRB1, ODR4, THAP6, PIGB, SLC33A1, OARD1, TIMM13, DPCD, QPCTL, KIF3A, KMT5B, RPP25, BPGM, ZNF439, OXSM, L3MBTL1, MYO7A, DACT1, RAVER1, AP1S1, ZNF554, MYL6B, FDPS, FIGNL2, PRPS1, METTL14, RAB40C, NHLRC4, SLC16A11, MFSD6L, NKRF, OXNAD1, CHRNA10, HSDL1, POP5, PATJ, MRPS31, ZNF530, THYN1, CCDC137, PPID, UBTD1, INTS4, COX14, CCDC117, C10orf105, C4orf50, TBCA, FITM2, DTYMK, CNNM2, AOC3, BLOC1S6, ZNF146, FAM219A, PRPF38A, ZNF280C, IMPA1, TMA16, ANAPC4, PAPSS2, USP6NL, PUS3, TRMT6, SLC16A7, OVCA2, ANKRD49, C1orf198, PPP3CB, SGTB, ME1, MTRFR, TXLNG, RCN3, ARK2N, ZMYND15, PDCD1LG2, COQ9, GLS, CSTF2, CCDC112, MRPL1, NME1, COA3, NATD1, LRRFIP2, HMGN4, CDKN3, ERH, ZMAT2, FAM162A, DUSP4, CDC42SE1, MSRB2, POPDC2, SMTN, PIGV, AVIL, ZNF133
Column: 41598_2024_53874_MOESM4_ESM.xlsx-FM4-gene; 41598_2024_53874_MOESM4_ESM.xlsx-FM4-gene_id

Paper: PMC10873305
